Source: Rummagene, which extracts columns of genes from supplementary tables. Genes are given as human symbols even where the study used another organism, and not in the table's order.

Genes (1985): PDF, MTERF1, MYOM2, ACSM6, RIGI, HUWE1, CASP9, AGTR1, YKT6, NADK2, MTHFD2L, MRPL1, PDHA1, USP36, NRDC, AKAP10, OPRD1, MAPK1, FOXRED1, EXD2, SMARCD3, DDX1, ZFYVE1, ATG13, HADHA, CPT1A, MT-ND1, MCRIP2, IARS2, COX4I1, ATP5MG, SCO1, MRPS21, HAUS3, ACOT9, NLN, PINX1, ANGEL2, HIF1A, MRPL10, ACADM, CYP1B1, AKR1B10, TP63, TACO1, TFAM, ARL2BP, PRSS35, NOD2, ACADSB, OSBPL1A, AKAP1, TUSC2, TLE6, PMPCA, SLC25A34, MAIP1, ACAA1, TOP3A, SDHD, RAB11FIP5, PRKACA, TLR3, DUS2, FLAD1, ECI2, TAT, CRTC2, KANK2, ALDH1B1, PM20D1, TRMU, APOO, DDHD1, ME2, ANXA6, MICU1, TUFM, NDUFB4, NAXD, UBL5, PFDN2, ATP5MJ, DEPP1, ACADS, COX7A2L, ATP5MGL, ARMCX3, CDC37, GJA1, MRPS34, PDSS2, C10orf67, MRPL30, ALDH1L2, TMLHE, SARM1, MCCC1, CREB3L4, TH, IFI6, GK, ZMIZ2, MRPL17, HADH, BBC3, IDH3B, WDR45B, NOA1, ENOSF1, RAB29, METTL17, RAB3A, SLC25A35, HTD2, HCFC1, PLGRKT, WIPI2, OPA1, MTX1, MRPL2, TIMM29, ELAVL1, TMEM102, PYCR1, MCL1, MTCH1, HSPA4, DDX28, DLD, GPX1, DCAF8, NNT, GBA1, TBL1XR1, MIX23, FMC1, GPN1, MRPL45, FUNDC1, DNAJC19, COQ5, EHHADH, IDI1, POLDIP2, FKBP10, TSPOAP1, GCKR, ADCK1, CWC15, ARMC1, MUTYH, BCL2L11, PDHA2, SREBF1, VDAC3, MLXIP, NMNAT2, PSMB4, BRAT1, MEF2C, GSK3A, CHCHD4, FAHD2A, ARF5, ECHDC2, SLC2A4, EPHX2, GPT2, MRPL12, TRAF3IP3, TCL1A, LDHD, ROMO1, GDAP1, REXO2, INF2, MAP1LC3C, IL1B, PRELID1, CASP1, NOS1AP, PREPL, LYRM4, FTMT, MCCD1, NDUFAF4, PGR, WWOX, MAN2A1, MRPL35, GFM1, NUDT8, GATB, DNM3, UBC, COASY, MTHFD1, FASTKD3, SLC11A2, WDR81, SLC25A3, DHODH, STOML2, DNAJC28, RSAD2, DMGDH, C5orf63, TBK1, PRDX5, HEATR1, MAVS, NDUFB5, NGB, URI1, SHMT2, CYP2D6, COX5A, TMEM8B, OGT, CLPX, ATP5PB, HTRA2, COXFA4, STAT2, GGCT, NDUFS6, BAG3, OCIAD2, ALDH4A1, TXNRD2, GLDC, CBR4, GNE, FAHD1, PUSL1, AKR7A2, CYCS, ACSM3, TRMT10A, TFRC, CLN8, MRPS2, TNFRSF1A, ZNF205, POLB, MRPL50, BHLHA15, CHCHD6, TFAP2C, BAX, IKBKE, MTFP1, ARL2, APOOL, OMA1, MRPS22, MRPL22, BID, SERAC1, GRSF1, DEGS1, MAPK14, RSAD1, FIS1, CPS1, CRAT, CCN6, GATC, CDK5, MRPL15, PPRC1, GLYCTK, CMC2, PFDN4, GLUD2, STX17, SREBF2, PYCARD, POLQ, ARG1, ACAD11, RNF31, LACTB, P2RY12, MIMS2, ARMCX6, CMC4, C14orf119, SPRYD4, GLRX5, MRPS16, PRDX2, TMEM70, HS1BP3, RUMY1, COX6A2, AKR1B15, JTB, MARCHF5, PID1, YWHAZ, ADH5, HJURP, MRM3, SPATA7, TK2, SUPV3L1, BIK, SPHK2, MRPL40, ACO2, RNF186, BNIP3L, LIPT2, NME3, NDUFS4, FDX2, ATG9B, MIEF1, RBFA, TFAP4, SYNE2, SLC25A47, ACACA, HIGD1A, PDZD8, COA6, IGF1, MTRES1, VPS11, GSTP1, RB1CC1, NMT1, COA5, LMAN1, UCP1, GCAT, SNAP23, SIAH3, FABP1, COX5B, ALDH9A1, HAX1, ECHDC3, COMT, DNAJC4, CHD9, MAPK8IP1, CAPRIN2, XPNPEP3, BNIP3, GCSH, ACSS3, BCL2, PPARGC1B, HDHD5, NDUFC2, DIABLO, OXLD1, RNF144B, MMP2, MRPL43, ATG9A, TMEM205, TOMM22, FDPS, PACS2, PRKN, MDH2, EPHA4, ATPAF1, ATP5F1D, PPP2R1A, ACBD3, ATP7A, CAMKK2, MECR, GLYAT, NUDT19, MRPS31, COA3, NDUFB11, FOXO1, AMBRA1, COX10, NFKB2, TBL1X, ATG14, HSPA1L, NT5DC2, CISD1, ASB9, MRPL32, ABCD2, AKT1, EFHD1, CASP14, MFN1, HIBCH, CYBA, NRP1, PDHB, TRAP1, RHBDD1, BCAP31, JARID2, COA7, NDUFA12, MTG2, LARS2, MAP1S, AMMECR1, NDUFB6, JUN, DMAC1, TRMT2B, MRPL47, ETFRF1, SLC25A29, CPT1B, GLYATL1B, QDPR, RNF5, IRF3, CHCHD7, GARS1, ALB, ATP7B, APH1A, CCL27, MYH14, NSUN3, SCP2, MICOS13, IBA57, DLGAP5, MRPL21, CLU, TEFM, TOMM40, NCOR1, KIF1B, PKM, SNPH, USP15, PPP2R2B, ABHD5, DNAJC30, BCAT2, TRUB2, CEBPZOS, CASQ1, ABCD1, MTX3, CASP7, COX6B1, BMF, COX6A1, ANKRD37, PTRH2, SLC25A23, TIMM9, GIT1, NDUFA1, GTPBP10, MARK1, IFI27L2, PPIF, FYN, DUSP21, RAB38, GPS2, RHOT2, VPS35, TMX2, HSPD1, TRUB1, TSPO, SLC25A51, TRMT5, NIT1, FHIT, MMP9, GLYATL2, MYL10, MACC1, MPV17, FUS, PNPT1, RPUSD3, NDUFA8, ACTR10, ACSM4, NRF1, ATP5F1B, CS, NFKB1, MTARC2, ACSL6, MRPS12, FKBP4, HTATIP2, LACTB2, C15orf62, PIGBOS1, SPHKAP, PLA2G6, ISCU, MRPL27, MTHFS, SOD2, ATP5PD, RMND1, NDRG4, NDUFB1, MTARC1, STARD13, PRODH2, NGRN, NUBPL, PLPBP, ENDOG, NIPSNAP2, MRPS30, NME2, STAP1, AURKAIP1, PRKAA2, DDX6, COX4I2, ATG4D, SUCLA2, MAOB, RNF41, ATAD3A, ABCB10, BCKDHA, HMGCS2, SLC25A31, BCL2L13, NECTIN2, COX14, NAIF1, OAT, AGXT2, HPDL, ACOT13, GFER, MCEE, NUDT9, FZD5, CABS1, KAT2A, TMEM14A, ATP5MC3, NDUFS7, SOX4, SDHAF4, CRYAB, NDUFC2-KCTD14, GYG1, PITRM1, PPP6C, SHC1, SURF1, SLC25A25, LYRM9, ATP5PO, TRMT1, NUDT13, HOGA1, ETNPPL, UQCRB, DNM1L, SAE1, PLA2G2A, ELAC2, CA5A, COX16, VDAC2, YARS2, MRPL4, SLC25A28, ACBD7, WIPI1, PABPC5, MRS2, SLC25A46, MRPL13, NCBP1, SPIRE1, NDUFA6, HGF, AMT, ETFDH, TIMM8B, RAB24, MTFR1L, ATP13A2, NDUFB8, HDHD3, NDUFV1, MICALL2, SLC22A5, GCLM, AK4, CREBZF, APEX1, MARS2, CREB1, POU5F1, RAB5IF, RELA, TCHP, BCKDK, BTD, NAGS, BOLA1, NR3C1, MTOR, PRKAB2, MAPK12, MRPL18, PRDX4, HSCB, HSDL2, ACSF3, ELK1, MRPS18B, LYRM1, PCCB, SOX10, BAP1, PTGR3, MT-ND3, FBXW7, SIRT3, GIMAP8, TIMM13, UXT, KDR, SHARPIN, IVD, UQCC6, DMPK, EPAS1, GRAMD4, TRNT1, MRPL57, PPP1R13B, PRKAG1, AP3B1, C8orf82, SESN2, TRIM31, GRPEL2, ABCB6, FOXO3, MSTO1, MMAB, SLC39A8, RB1, MLLT11, UQCRQ, PTRH1, CAMK4, GATM, SLC25A12, STAR, MYH7, TRAF6, CYP11B1, CRTC1, MCAT, RTN4IP1, PRIMPOL, MRPL11, VHL, THEM5, NDUFS8, MTG1, PMPCB, MFN2, MX2, FADS1, ZBED3, ATP5MF-PTCD1, SLC25A42, HSD17B12, LRRK2, SYNJ2BP, CALM1, NME6, ERCC6L2, MAP1LC3B, TRMT61B, PPM1K, MRRF, HK1, SFXN2, DHRS4, TCAIM, TXN2, KLK6, NENF, DDIT3, RAB40AL, DNAJC15, PDP2, PRDX6, PAICS, TRMT10B, SLC25A39, MIGA1, ADHFE1, ABCA9, MGME1, KRAS, DHRS1, HTT, GPAT2, CLPP, LRRK1, MRPS18C, HPS4, NDFIP2, SMIM20, ACAT2, TSFM, TIMM50, CTSK, UQCR10, QRSL1, GLS, G6PD, MID1IP1, DCAKD, HIGD1C, YWHAE, RGS2, PRDX3, NUDT2, SAMM50, LETM2, SLC25A18, PPP2CB, MTFR1, PARS2, MTRFR, COX7B, TNFSF10, HIF3A, TP53AIP1, ACACB, GABARAP, HAGH, RPS3, HIBADH, MTPAP, AGTR2, ADAM28, PLSCR3, SIRT1, HSD17B10, IRGM, CHPT1, MRPL41, NDUFA13, SFN, ADCY10, PRMT6, GSTK1, MMP1, OCIAD1, AGXT, PLA2G4C, SLC8A3, CHPF, FTH1, BRI3BP, ARL6IP5, CPT2, SLC19A3, CYP27B1, PDK3, CREBBP, TIMM10, PPP3CC, MRPL36, PEMT, ACP6, MT-CYB, NDUFB2, SLC34A1, MYG1, CLIC4, ARID4B, AARS1, ALAS1, MRPS23, PRODH, TEX10, ACSL1, PCK2, CPNE3, TMEM126A, RARS2, HINT3, CROT, BCAT1, SLC44A1, IQCN, COQ2, MRPL14, PPOX, MYEF2, IFIT3, ADCK5, THG1L, DHFR, DMAC2, TERT, HSP90AB1, SDHAF1, FNIP1, HAP1, STPG1, FLVCR1, GSR, RMDN1, PPARA, PTPN11, MACROD1, THNSL1, MRPL38, ACSS2, LAP3, TIMM23, DELE1, UQCRH, GLYATL1, CARS2, CFAP410, RPUSD4, SCO2, SRI, ZNF217, PERM1, SLIT3, HIGD2A, GSTZ1, HIVEP1, CIDEA, NOX4, LRRC10, PXMP4, THOP1, SPATA20, SLC25A30, CISD2, DECR1, PAM16, HADHB, ACSM2A, NDUFB10, RAC2, TPPP, CHCHD10, ABLIM3, ARGLU1, BLID, PRKCD, NOS3, COX19, MAPK3, MRPL20, CASP4, ARMCX1, MPC2, SLC25A20, NDUFA11, FPGS, PUS1, TMEM186, IRF7, BLOC1S2, NFS1, MT-CO1, NDUFAF3, UBA1, TP53, SMIM8, POLG, TIMM17A, ISCA1, MAPK8, UBE2D3, NCOA1, MALSU1, RPS6KA6, SELENOO, ZDHHC6, POU5F1B, COX18, RDH13, PCBD2, RFK, IL6, NDUFAF1, NMNAT3, CYP27A1, HSPE1, CYB5R3, COQ10A, PEX11B, NDUFB9, TXNRD1, PGRMC1, RAF1, LDHB, CCNB1, CCDC90B, ECSIT, MRPS5, NUDT6, BNIP1, MRPL51, GPER1, AIFM1, IREB2, COX7A2, TOMM20, HSPA1B, MAPK9, IMMP2L, GABARAPL1, NAXE, ATG7, PLA2G4A, CCDC127, MRPL28, DAOA, TIMM8A, UBIAD1, CAPN10, OXCT2, WDR45, SLC25A36, NCSTN, WARS2, PRELID2, SPATA19, AGK, TOP1MT, HMGN5, BCL2L10, CRLS1, ECHS1, MIMS1, PPP1R15A, FZD9, AIFM2, MED1, TMEM11, CRTC3, BRINP3, NDUFS3, VPS13A, UQCR11, RPIA, TARDBP, MMUT, POLG2, MTIF3, MTERF4, NDUFV3, GTPBP6, CCAR2, C1QBP, UBA52, NDUFC1, RNASET2, C19orf12, VARS2, AQP8, P2RY1, CHDH, GTPBP3, STYXL1, TFDP1, PTPN1, E2F1, RHOT1, NTHL1, DNA2, CRY1, FASTKD4, SLC25A40, MTLN, SLC25A43, NIPSNAP3A, COXFA4L2, MEF2D, IDH3A, SLC4A5, HARS1, ACAA2, DIMT1, PLN, CIBAR1, PHYKPL, CDS2, OSGEPL1, MRPL9, TSTD1, SLC25A45, CRYZ, VCP, MRPL49, CNP, ABCE1, RXRA, SLC44A2, STING1, NRGN, HCCS, DBT, PGS1, UQCC1, LYPLAL1, UROS, BBOX1, PDK1, CAPN2, MRPL37, VWA8, SLC25A27, MPC1L, SECISBP2, CEND1, ABHD4, MYO19, SDHC, MTFR2, IDH3G, ARAF, DARS2, PSEN2, SLC25A14, PRXL2A, IFIT2, TLR7, GABPA, COX11, AGPS, GRHPR, MRPS18A, STARD3, FIBP, COL7A1, ABCD3, PRELID3B, TOMM70, COQ9, PDP1, TMEM143, OPTN, IFIH1, CYP11A1, PPTC7, PSEN1, SRC, REEP1, MRPL55, AZIN2, MAP1LC3B2, C15orf61, UQCC3, METAP1D, CXADR, MGARP, TRMT10C, HSPA1A, TARS2, RPS6KB1, TIGAR, COQ8B, ARMC10, HSDL1, ERBB4, PHYH, AFG1L, ACOD1, DHX32, MT-ND2, TIMCC, ATPAF2, AIM2, CLUH, MOCS1, RMDN2, VASN, SCCPDH, DHRS13, LONP1, ABAT, PRKCE, SUOX, UBB, PMAIP1, FOXK2, TYMS, SLC25A44, NCOA6, STOX1, AKAP8, COX7A1, ARIH2, C10orf88, KGD4, TMEM126B, LRRC59, EYA2, TGM2, KMO, STK11, MTUS1, FEZ1, MTO1, CTSL, MAP2K2, ABHD6, GOLPH3, MIGA2, SDHB, CPOX, NDUFAB1, BAK1, CBR3, YWHAH, CASP8, SFXN1, COX7B2, OAS1, MMADHC, MPV17L2, MTHFD2, PLA2G4B, ZBTB6, SLC22A4, VAMP1, CYP1A1, MTFMT, ALKBH7, ME3, PCF11, PXMP2, GPX4, LRPPRC, MX1, DCXR, MRPS33, SLIRP, MOBP, USP30, SDHAF3, RIDA, PTS, PDPN, SLC8A1, SETD9, MRPS7, HINT2, VAT1, TIMM17B, MTM1, VDAC1, AASS, MICU2, CASP2, MRPL33, SSBP1, MRPS24, NDUFA2, DYNLL1, IMMP1L, PLD6, PPA2, PPP1CC, QTRT2, LPIN1, HLCS, TMEM71, ETFBKMT, LYRM7, ISOC2, SIRT7, ABCF2, ALDH5A1, TAMM41, NDUFAF8, PCK1, ANXA1, ADSS2, UNG, USP46, CGAS, GLRX2, NPEPPS, SLC25A37, MRPL24, PARK7, TIMMDC1, BAG5, COX8A, RNASEH1, COA1, YRDC, MRPL34, LIG1, AIFM3, AGMAT, H6PD, G0S2, NR1D1, ATG2B, DNM2, HEBP2, MT-ATP8, DNLZ, THRSP, TYMP, TOMM5, COX17, WDR93, MTCH2, SPR, ABHD11, TDRKH, TST, RPS27A, NDUFA10, AARS2, MRPS28, SYBU, RANBP2, ACCS, DTYMK, SLC9B2, FXN, GUK1, ASAH2, ACOT12, ALDH6A1, CARD19, CHKB, POLRMT, ARMCX2, TDRD7, CKMT1B, HSD3B2, COX6C, OTC, QTRT1, MRPS35, RIPK1, MRPL48, SLC25A19, ALKBH3, CARM1, CSNK2A2, ARG2, MT-CO3, CIAPIN1, XRCC3, MCUB, ACADVL, SNAP29, CYB5R1, SPAST, MAPK11, AK3, CERT1, TIMM21, UCP2, NARS2, NCOA2, FECH, RAD51, DCN, ALDH18A1, ATG2A, CALM3, ILF3, METTL5, CHCHD1, NT5M, COX8C, PRKAG2, BPHL, HKDC1, L2HGDH, ATP5IF1, KYAT1, MAP1LC3A, GNPAT, RRM2B, TWNK, AUH, COQ3, TIMM44, BOK, SFXN3, DCPS, NOX1, NME1, TTN, DNM1, MGST3, ACOT11, SUGCT, METTL4, SPNS1, PPM1E, MIPEP, FAM162A, ALDH3A2, DLST, ATP5F1E, MAOA, LIG3, NDUFAF2, TRAK2, FKBP8, HSPA5, PDE12, SMURF1, BCLAF3, RAB32, MT-CO2, ACSM2B, TRIM39, CDC25C, HIGD2B, HDAC6, DGLUCY, ACADL, CSKMT, OXR1, NDUFA5, BECN1, HEBP1, ATXN3, SNCA, LIAS, TRAK1, SPART, MDH1, COQ7, AADAT, LIPF, ACBD6, DDX21, UQCRC1, PYURF, MT-ND4, TRIAP1, TOMM20L, MRPS14, NME4, TREM2, ACSL3, PUS10, TP53BP2, TSC2, CAPN1, TFB2M, CMC1, RDH14, ABCB8, XPC, TMPRSS2, WDR35, MRPL39, METTL15, GHITM, SLC3A1, PPP2CA, ATAD3B, NDUFAF5, CASP8AP2, MXD1, METTL8, MYCBP, MRM1, ATCAY, PCCA, ALDH1L1, MSRA, ISCA2, CTTN, LEPROT, MT-ATP6, MAP1B, HSP90AA1, ACOT2, MSRB2, HMGCL, TGS1, GLUL, PHB1, NUDT1, DNAJA1, CYP2E1, CEP89, MT-ND4L, PNPO, ATP5MK, SLC27A1, AMACR, ACAD9, ZDHHC8, DDHD2, UBE2L3, DUT, NDUFS1, YWHAB, ACAD10, PRKCA, PTPMT1, MT-ND5, DGAT2, GZMB, TNRC18, NT5DC3, TMEM177, TMEM65, ARMS2, ABCB7, GATD3, PPP3CA, RNASEL, MRPS6, LYPLA1, NDUFV2, FH, QARS1, KCNJ11, PNPLA4, SFXN4, COX20, CFAP91, MRPL53, SLC25A26, NEB, SDHA, NDUFB7, SLC35F6, MRPL42, MTX2, NIPSNAP3B, ATP23, SFXN5, SUCLG2, ESR2, LTAP1, MIEF2, CCDC51, COXFA4L3, NBR1, MAFF, YBEY, CMPK2, ACSS1, CYRIB, TICAM1, PDK4, NDUFAF6, MFF, UBE2J2, MRPS27, GLOD4, ANK2, ADCK2, GADD45GIP1, SLC25A11, MOAP1, TRIT1, CAVIN1, RAP1GDS1, TMEM135, MMAA, SQOR, NOS1, MICU3, TUSC3, SLC27A3, GPAM, OLFM4, GUF1, FASTKD2, ATAD1, GPD2, ATP5PF, TIMM10B, PRELID3A, FASTKD1, IDH1, UQCRHL, NDUFA7, FBXO7, ASS1, HIP1R, ACE2, MCUR1, SPG7, HIGD1B, TOMM7, APEX2, ACOT7, ACO1, KCNJ8, DLAT, ABCG2, GABARAPL2, MICOS10, PISD, CCK, ERN1, USP48, ATP5F1C, STMP1, HELZ2, HSD17B4, ADPRS, MRPL19, CNR1, ATG5, SDSL, NFU1, EXOG, PLAUR, HK3, BSG, CYC1, DNMT1, FDXR, FLCN, ABL1, ASPNAT, TFDP2, NSUN2, UQCRC2, ACE, SLC25A10, ACAD8, PRKAG3, LETMD1, HCLS1, DHRS7B, MCU, MRM2, D2HGDH, DDAH2, SLC25A15, CKMT1A, HARS2, TFB1M, PNKD, DND1, HSD17B8, COMTD1, TOMM6, PGAM5, PET100, SLC25A41, TOMM40L, TMBIM6, GSK3B, SLC25A13, SLC25A16, SLC25A4, ME1, STARD7, MRPS26, PYCR2, NDUFAF7, DHX36, CASP3, MRPL52, C6orf136, CYP2U1, SEPTIN4, NOCT, PLIN5, SORD, CAV2, GLUD1, HRK, DBI, DNAJC5, PHB2, S1PR4, PERP, ALOX12, KARS1, ADAP2, PAGE4, CYP27C1, ADORA2A, ALAS2, PYROXD2, AGBL4, SDR39U1, ATP5MC1, FDX1, SDHAF2, PSMD10, CCR7, AFG2A, FANCG, NIPSNAP1, CAT, MTRF1L, ACLY, SND1, AKT3, DNAJA3, MPST, YME1L1, NR4A1, GLYATL3, CCM2, ENY2, CYP11B2, MRPS15, ECI1, SMCP, MEF2A, PICK1, FARS2, PARG, P4HA1, MPG, TXNRD3, PC, FATE1, NLRP5, DGUOK, HYKK, NDUFS2, AGPAT5, YJEFN3, AFG3L2, PNPLA8, NOL6, KLC2, ETHE1, ATG3, GCDH, HAO2, PPP2R3C, FGR, ACOT1, MRPS9, VPS13D, SLC9A1, RACK1, PANK2, WDR26, PDK2, NOL3, PRKAB1, BCL2L2, FAM110B, CPT1C, TP73, PINK1, STXBP1, NDUFA3, SLC25A22, AVP, PIN1, ALDH7A1, TIMM22, NLRX1, MRPL44, MRPL58, ARSB, SIRT2, MRPL54, ATPSCKMT, SLC2A1, SLC25A21, MRPL3, COA8, GNRH1, LYRM2, BOLA3, UQCC4, ATF2, NIF3L1, KYNU, DHRS2, IDE, MRPL23, BLOC1S1, OXCT1, TTC19, PRKAA1, FASN, ABHD8, ACSL5, PIN4, FUNDC2, SDS, ESRRA, ELK3, RMDN3, UQCRFS1, BDH1, ABCG1, OGDH, COX7C, PECR, COQ10B, COA4, DNAJC11, CYB5B, MAPT, NAMPT, CLIC1, BDNF, SLC25A33, DIP2A, DAO, GK2, OPA3, NDUFA9, PDCD5, SIRT5, SIRT4, PIF1, EARS2, MTIF2, MLYCD, AK9, CHCHD2, MTHFD1L, PPARGC1A, ATG12, KYAT3, SPATA18, SUCLG1, C2orf69, DHFR2, MRPL16, BCL2L1, COQ6, DOK7, COQ4, DCK, LYN, NGDN, ATP5ME, YWHAG, BAG4, ERAL1, COX6B2, SLC30A9, MRPS10, PTEN, CYP24A1, TMEM14B, DISC1, SLC8B1, MUL1, STOM, ATP5MC2, HSPA13, UBL4B, DDIT4, SGK1, DHTKD1, C11orf65, IAPP, ULK1, ACSBG2, CDK5RAP1, OXSM, PTCD2, ECHDC1, GTPBP8, NOL7, NSUN4, MRPS11, VPS13C, MTERF3, ACSL4, PDE2A, GCK, ALDH2, COX15, DMAC2L, CAMKMT, SOD1, BCO2, POLR1G, DUSP18, NOC3L, PCTP, NDUFB3, BAD, DCTPP1, VRK2, SLC25A2, GABPB1, SARDH, HDAC3, SH3BP5, LETM1, SARS2, NAPG, CLYBL, TXNIP, NTSR1, AGPAT4, SACS, PTCD3, CYBB, LGALS3, SNN, ALKBH1, BCL2A1, SQSTM1, PI4KB, NUDT5, DHX30, GFM2, C9orf72, THEM4, PI4K2A, DYNLT1, ANTKMT, HEMK1, NEU4, SLC25A1, CLPB, PARL, PIP5KL1, MRPS25, HINT1, ETFB, IFI27L1, AIP, AHCYL1, SMDT1, MAPK10, FEN1, CKMT2, UCP3, MPC1, PRORP, EP300, HSPA9, MCCC2, CDK1, SLC25A5, CHCHD3, RECQL4, AGTPBP1, MT-ND6, LIPT1, FAM185A, CAMK2A, GLS2, IMMT, NIT2, GPAA1, ACAT1, PDSS1, SLC25A53, SH3GLB1, SLC25A24, CHCHD5, RNF185, NACC2, MRPS17, CIDEB, GRPEL1, RAD51C, SLC25A52, HMGA1, ATAD3C, BCS1L, FASTKD5, HK2, FAM124B, SPTLC2, RTL10, CA5B, MISO1, PPM1B, PEX5, RCC1L, TMEM14C, ATP2A1, MTRF1, MTERF2, SLC25A6, NEFL, SERHL2, ACSM5, IFI27, KIFBP, OXNAD1, MPV17L, MGST1, PAK5, MSRB3, GOT1, PLA2G4F, UQCC2, PNKP, PPP3R1, TRAF3, ATP5F1A, BRD8, COQ8A, MRPL46, RAB11FIP3, MYOC, TRIM14, ACSM1, PARP9, NDUFS5, DAP3, FBXL4, SLC25A38, ACSF2, SP1, SP140, GOT2, HSD3B1, OGG1, AK2, ARRB2, YWHAQ, MARK2, GK5, GTF3C4, CEBPA, IDH2, ECH1, ABHD10, MAP2K1, PDHX, RHOU, ETFA, CYB5A, OXA1L, PTGES2, XAF1, PDPR, LDHAL6B, BCKDHB, PET117, SLC25A32, WASF1, CYP2D7, PTCD1, TOMM34, TIMM23B, PARP1, SLC25A48, CTNS, PLEKHN1, RNF122, OGDHL, AKT2, ATP5MF, CAV3, CISD3, FASTK
Column: 40001_2025_3747_MOESM3_ESM.xlsx-mi_gene-Mitochondrial_Genes

Genes (79): DGLUCY, OAT, MTHFS, FPGS, RIMKLA, OTC, CTPS2, ARHGAP11B, GFPT1, GLYATL1B, CAD, GFPT2, PYCR2, GCLM, ALDH5A1, PRODH2, GLS2, CTPS1, ARG2, ART4, NOXRED1, PYCR1, PHGDH, DDAH2, SLC7A11, ASNSD1, ADSS1, ASNS, NR1H4, GGT1, GMPS, GOT2, NOS3, PFAS, UCP2, SLC39A8, DDAH1, ATP2B4, AADAT, ADHFE1, FTCD, GOT1, ARG1, ASS1, NIT2, NAGS, DAO, ASL, AGMAT, GLUL, SLC7A7, FAH, CLN3, GLS, SLC38A1, CPS1, NOS2, GLYATL1, ASRGL1, UROC1, MECP2, GLUD2, LGSN, NOS1, ALDH4A1, AMDHD1, ALDH18A1, PPAT, HAL, GAD1, ATCAY, GLUD1, RIMKLB, SIRT4, GAD2, GCLC, TAT, PRODH, PYCR3
Column: 40001_2025_3747_MOESM3_ESM.xlsx-GRGs-GRGs

Genes (395): RAB3A, DYNC1I1, ANXA11, SYP, MTMR4, RAB40C, TBC1D22B, NPTN, RNF175, FHOD3, CALM3, SPINT2, CYP4X1, FAIM2, ICA1, DUSP14, GPM6A, ARPP21, MAPRE2, NEIL2, CAMK1G, SEC61A2, RNF41, DYNC1H1, MAVS, MAPK1, AMPH, ELAVL4, NUDT21, ATP6V0C, C6orf136, BMERB1, MYT1L, SPTAN1, DGCR2, MEST, SLC25A44, TUBA4A, XPO7, LMO4, DPP10, AP1M1, TOMM34, ATP6V1G2, PFKM, TSPAN7, MTX2, NDFIP1, OAZ1, ITGB7, FAM168B, ASAH2, AP3B2, DCTN1, SUDS3, YBX2, OGDHL, SLC23A2, ALS2, MAP2, YWHAZ, PRICKLE1, MLLT11, LSAMP, C1QL3, UBA1, FOXG1, TNFRSF14, SLC39A10, MAGED1, CCDC92, PGM2L1, FOCAD, TMEM150C, CYRIA, CDK20, BFSP1, NDUFB8, ZNRD2, CEP170B, STRIP2, HK1, TMEM266, PDE1A, UBL7, KLC1, ANXA6, RASAL2, AP2S1, MYL6B, DNAJC30, GGA2, ATP2B4, CNIH3, TMEM140, USP11, TLE5, RPP14, HMG20A, PPP1R3F, JAG2, CREG2, FAM43B, HIRA, CD200, THOP1, COG1, LOC728392, TRAP1, PRRT2, PI4KA, GSTA4, NBAS, ATP6AP1, GPI, LONRF2, POMK, CNR1, CAMK1, PRKAG2, KCNN2, ARL1, AKT3, SNAP47, TMEM132A, CDK5, SLC17A7, MEAF6, SLC4A10, HEXIM2, LASP1, AP1S1, ALDH3B1, PPP2R1A, DEGS2, PIAS1, EPHA5, RGS4, BABAM1, TUBG1, PEX19, TDRKH, CNTN1, CTNND2, STK24, KIAA0513, SLIT3, VSTM2L, ABR, BEX2, SMS, PTPRA, MAEL, MLF2, EHMT2, LCMT1, CCSER2, NEUROD2, KCNC2, ORC4, EXT1, SYT1, ABI2, CLSTN2, DYNLL1, BSCL2, RNF25, KIF1A, TMEM177, MAP2K2, OTUB1, WSB2, NEUROD6, MEF2C, PHKG2, ATP2A2, SRCIN1, RGS7, ZFYVE27, ZNF25, PRRT3, GRIA3, STMN3, TCEA2, TOLLIP, METAP1, CDH10, GABRA3, LDB1, PPIP5K1, TUSC3, PNMA8B, PLK2, CRY2, PRDX2, HKDC1, DMTN, AP2M1, IDH3G, SUB1, RAB15, ALDH5A1, TACC2, CAND2, SCG3, ZNF428, SNCB, USP14, LARGE1, VWC2, VDAC1, ASH2L, NAPB, ATP6V0E2, OLFM1, PRICKLE2, MAGI1, STAR, LGALS3BP, THYN1, MESP1, RPH3A, TUBG2, SIRPA, GBF1, ATL1, SLC25A27, LRP1B, SNCA, FTO, HSP90AB1, CDK5R1, ADAM23, AKIRIN2, DROSHA, PPP5C, TAGLN3, NUAK1, LRRC75B, SULT4A1, PEX14, CCNA1, JPT1, PDK2, SPRYD3, UBE2V1, DPCD, PCMT1, RNF38, FABP3, PAFAH1B1, NGEF, PGAM1, CRMP1, SYT13, TIPE3, ZBTB22, GABBR1, CRYM, ARPC1A, SMIM43, WASF1, FAM117A, LYRM4, SMO, RBFOX2, DCLK1, HS6ST2, ZRSR2, PFN2, MAP7D2, DDX41, C1D, TSFM, BASP1, IDH3A, EID2B, CALN1, ACTR1A, TMEM163, GDI1, NDUFC2, ALKBH6, NECAP1, SSBP2, PSMG3, FARSA, LRRC4C, SLC22A17, PCDHA11, IRF2BP1, FHIP2A, FBXO21, AGK, MAP1LC3A, MZT2B, MAPK9, RBP4, PNMA8A, CACNA2D1, SYN1, RASL10A, RBFOX1, CPNE4, MAP2K4, MADD, WDR54, AP2B1, MLIP, PODXL2, SLC44A5, GUCY1A1, SAMM50, INCENP, STXBP1, LIN7B, PAK3, NUDCD3, BRMS1L, DKK3, CHN1, WDR37, NDRG4, PNMA6A, ARF5, SLC25A4, SPHKAP, EPDR1, AP3D1, NSFL1C, TTC8, SH3GL2, E2F3, NLGN2, XTBD1, SCN9A, TCAF1, MOAP1, LARP1, LMO3, CASK, CHL1, VSNL1, ARMH4, CHRM1, FRRS1L, NAPA, CLDN12, CIDEC, DCTN3, PITPNB, MAL2, AVL9, EID2, NDEL1, SLC27A4, MAPRE3, C19orf44, DGKB, ATP6V0A1, UCHL1, GSK3B, ITFG1, NRCAM, STK25, NIPSNAP1, LDB2, ADGRL1, ATXN7L3B, DPP6, SMPD3, NICN1, CADPS, BTBD6, FUT1, COX10, PDPK1, GIPR, TBC1D25, NELL2, MAGEF1, FKBP1B, OLA1, GOLGA3, SIDT1, THY1, NPDC1, MTOR, TENM4, ACTR1B, RTN1, SNAP91, ALDOA, AK5, TM9SF4
Column: 40001_2025_3747_MOESM5_ESM.xlsx-GRGs_410-V1

Genes (955): RHBDD2, EGR1, DLG3, SPATA12, ADAMTS18, RAB3B, SEPHS2, CYP3A4, LIPH, KLK7, NRXN2, IFI27, SIX6, MYH3, SLBP, ZNF530, ILDR1, SIDT1, TACC2, PCDH11Y, OR1E1, SLC22A13, UBR7, EPHB4, GCLM, CATSPER4, GPR82, CFAP57, SLAMF1, KCNF1, SYN2, PSMD6, ST6GALNAC2, C1QL4, TESK2, NPY1R, LTA, ZAR1L, SAMD3, DPRX, NAV3, IRAK1, DMRTC1, EGR2, HELLS, PRDM10, MYO16, BUD13, TIMP2, LYRM9, AZIN1, SNTB1, RIPK3, PTPN3, ZNF479, PPP2R2B, TKFC, OR1S2, CLEC2A, OR51A7, TMCO2, KIF27, RPRD1B, FRG2C, GLUD2, HCRTR1, P3H3, KLK8, SHOX, TCOF1, TAF9B, SPRR2G, ZNF676, CENPM, TOLLIP, ZXDB, MOXD1, GPR31, TIGIT, ABCD3, PKP3, DNAJA4, ETV6, FOXI3, OTOGL, OR6P1, MMAB, APOB, OPTC, ZFP3, OSR2, GIN1, SRSF12, PSMB9, IGF1, EXTL1, CLSPN, BFSP1, ROR1, ZCCHC12, PLAAT2, STRC, FPR3, ADRA2B, EPOP, SLC30A9, SIGLEC6, SCML1, CA11, RLBP1, MEI1, PNPLA4, NDN, GLOD4, ARPP19, DIO1, BEGAIN, ROS1, SWSAP1, NLRP11, NOS1AP, SLC19A3, NOCT, SLC18A2, PTPRO, GPR6, FLT4, AQP2, C1orf87, CLCN1, IKZF1, GABRP, ZNF705G, KCNA10, CNTN5, SVOPL, XIRP1, TMEM17, RASSF6, UNC5D, USP14, SFTA2, RAB27B, UTP15, NPHS2, STPG4, FSD2, NECAB2, SACK1F, OR1D2, OR8A1, PLPPR3, INSL3, CSPG5, TMEM8B, MEX3B, RAB23, KRABD5, RTN1, TLDC2, S100A7A, ABCC6, GPR32, RTP1, TRAF5, DCAF4L1, ARPP21, CPNE7, ZNF668, CABCOCO1, ZNF177, PPP2R1A, CDH13, CPN2, EFNB3, KRTAP6-2, SLC24A3, RCN2, POT1, DGKE, GRM8, FOXA2, IFI35, UTS2, BRMS1L, KRTAP3-2, SNTG2, MUL1, SMPD3, OR51T1, CAPN5, OR1L6, GRIN2B, TUBB, TSHZ3, RFX1, PAK6, NLRC5, UBE2Q2, CAMK2N1, ETNPPL, CCN1, DIO2, SVOP, EPHX3, CMSS1, MZB1, GLP1R, CTNS, SLC16A2, NCOA7, SIGLEC15, S100A3, EID2B, TGFBR1, PSIP1, CTH, TYR, DCAF8L2, NR6A1, CADM3, GRAMD2A, GUCA1A, MAGEH1, SELENOK, CFAP221, ZNF304, TCAF2, EVPLL, BTN1A1, SPAM1, MAPT, SNX1, CYP4F22, CYRIA, MAJIN, LHFPL4, OR10H4, ZKSCAN5, GUCA2B, NFXL1, RAB15, HDC, STK32B, SLC60A1, TMEM37, CYP11B2, CYS1, KRTAP25-1, TUBA4A, PRSS35, CPNE6, MARCKS, SLC9A5, SLC34A2, FRMPD1, NAIF1, RBMS1, GABRB3, CHUK, WFDC5, CHRM4, TRPC6, TMEM201, ZCCHC18, SPEF2, OR8H2, SHISAL1, C17orf58, TNFRSF1A, CD83, ADAM29, KPLCE, BTG2, GPRC6A, FGF5, ADCY2, PAMR1, APBB1, CFAP90, HOPX, HTR3A, DYNC1I1, PFKM, HMCN1, CEACAM20, BDKRB1, TDRD10, OR2L2, TFRC, PCNX4, REG1A, OR7A17, CSTL1, NCAPG, SOWAHA, OR2A25, SLC45A2, SPINT2, SLC17A7, DOC2B, SLFN5, SCIMP, HEMK1, CCRL2, ANO9, PTK2B, NKAIN3, PLPPR4, PRRT2, GSG1L, SPRED3, MN1, SLC7A11, DAB1, SGIP1, RAPGEF4, PLPPR1, RBM44, TMEM255B, SYT2, FBXL16, SIX3, FUT1, EFCAB10, TAFA1, SEMA6C, SEZ6L2, RBPJL, ARHGEF38, ADH1C, CKS2, CREG2, GPA33, REG4, CHGB, BANK1, SIRPB2, HSPA13, MYO7B, SUV39H1, DNAJB5, VANGL2, AMTN, MEIS3, ENGASE, OR8S1, DLL3, SCG2, BTN3A1, OR2L13, KCNK5, TRH, LSMEM1, MESP1, FOSL1, TEX36, SERPINF1, MAGEA10, RELN, KIF20A, LRRIQ3, RTP5, RABGAP1, NSG2, HTR1A, KRTAP2-1, USH1G, DOK3, BTBD16, LIMD2, ZCCHC10, HES2, URAD, COL21A1, KL, CIMIP1, SLC1A2, VWA5A, LRRTM1, IL17RC, MEOX1, TBL3, SLC6A2, AASDHPPT, DEPTOR, MEF2C, ARHGAP19, LRRD1, SYT13, GHR, SLC18A1, PID1, ALG14, FGFBP3, GP9, ARHGAP6, LIX1, OR10K1, SPRR3, GARIN4, TES, TDRD5, OR13A1, NAT1, GJA8, OR51B5, OR2F1, SLC26A4, SH2D3C, GOLT1A, ADGRE3, WFDC9, FCRL3, GABRA5, ZNF333, BTNL9, SLIT3, INSM1, IZUMO2, ZC2HC1B, TUBA1C, ZIC4, ZNF695, CYBRD1, AHRR, MYCN, PTGS2, PGRMC1, TIPE1, BEST3, RAD9A, SAE1, ONECUT3, SELPLG, NCAPH, PTPRR, MOGAT2, PLAAT4, TSPYL6, OR51G1, KRTAP21-1, RRM1, KCND1, ZC3H11D, SAV1, GCNT2, ZNF20, FGR, SLC35D3, SLC16A8, SLC22A1, ATL1, GDF2, SOWAHC, PMFBP1, SH3GL3, WFDC8, XKR4, LHFPL3, PAAF1, M1AP, H3C12, CBX7, PATJ, ADAMTS3, ADAMTS8, CALHM1, CNR1, TMEM139, CIMIP2A, CFAP263, CNN1, S100A7, OR51G2, OAS2, SEBOX, USP11, RNF213, MYH7, RAB3A, FCRLA, HSF2BP, ULBP2, CCDC197, CARNMT1, VPS37B, KHK, NCR2, ZNF579, CEACAM8, CTAG2, MOV10L1, PMAIP1, NT5C1B, GLUD1, TH, CSRNP1, SACK1A, GLYAT, TNFSF10, PLPPR5, PRAMEF22, RTN4, MLIP, EYA1, CD2, PSKH2, TMEM121B, NKG7, MEIOB, THEM6, RASGEF1B, OR5H1, OR5A2, NRSN1, DOK6, PRPH2, KLF4, OAZ1, ARMCX2, GALNTL6, C10orf62, CDSN, UCMA, RSPO3, LANCL3, OR13H1, DEFB132, EPHA5, NR4A3, TUSC3, COL24A1, CCDC60, CKAP2L, PPP3R2, DUSP5, RGS8, PDGFRA, IMPACT, PI4KA, VSIG1, SULT4A1, LIPN, HAO1, SPMIP2, RND1, ZNF529, TEX13A, SFTPB, HNRNPA0, DRC4, PRIM2, CCBE1, CD200R1, RGS3, DDX54, CXCL17, SH3RF1, EEIG2, EPB41L4B, MAP2, SYNGR1, KCTD4, GABRG3, ARHGAP8, KNCN, PRSS38, HPCA, DDX1, KLF17, GIMAP4, HTR2C, CCNB3, TNFAIP2, SBSPON, HFM1, DBF4, WDR86, SUPT20H, PPIAL4G, CYP2B6, NR2F2, TMEM130, LMCD1, ERLEC1, MRGPRD, S100A2, RFLNA, PDE4B, ZNF728, OR4A15, RASL11B, ASTN1, GRHL2, PIP5K1A, GIPC2, METTL25B, H1-6, PCNX1, CEACAM19, CRY2, IFT52, GREM1, TFF3, RRAGB, LINGO1, KCNA4, NTN3, ABR, ARHGEF15, CYP26A1, PNMT, ERICH6, CDK5R1, PPM1J, RAB41, FXN, SOCS6, ZNF621, LINGO2, TYRP1, CHTF18, SERPINE2, DDX60L, CEP44, TSTD1, DDN, CCSAP, MMD, CDKN2D, SACK1E, EXOC3L2, CLDN16, CDK5, TRAPPC3L, TBXAS1, FXYD4, AKR1B10, SCUBE2, PJA1, ESPL1, WDR87, NPAS2, POLR2H, AKR1C4, NETO1, CLEC7A, USP26, TBC1D2, KRT17, TRIM58, PCED1B, SPACDR, IGSF10, CFAP45, CLDN4, DTD1, FAM149A, CPLX2, PNPLA7, ANKRD60, INHBE, LRRC56, FAM187B, NEK2, SHISAL2A, TNR, ZNF750, MPL, FCRL6, UBR1, SYP, CEACAM6, C17orf107, PRM2, NR5A2, TAS2R60, HOXD3, ELMOD3, LUZP2, LCK, CYP2F1, CSPG4, KRT34, BTN3A2, IZUMO1R, SSTR1, DNAAF8, MUC6, ADAMTS4, FRMD6, PDGFD, PHOX2B, DCAF17, VPS37C, NELL2, PACSIN1, CFAP161, FAM89A, STOML1, CASP12, C6orf120, DIRAS3, HPCAL4, C1orf94, CA12, ROBO2, COPRS, PTPRZ1, PITPNM3, JUN, UBE2C, IGSF9, NWD2, ANO3, H4C7, KRTAP19-1, DPP10, CCKBR, NPTXR, MYRIP, ZNF430, C2orf80, BLOC1S1, PENK, GFAP, BTBD17, GALNT14, CDH8, OPRK1, IYD, PCDH20, RBM3, NEUROD6, PLD3, EFCAB5, AFAP1, PCDHGC5, C4BPA, TENM2, ZNF737, NPTX2, SNCA, RAD51AP2, LRRC69, DMTN, RESP18, LARGE1, CCL28, CIROZ, FAM13B, CPA3, CPLX3, SBF2, PIP, PROS1, RFC5, MCOLN3, GCNT4, NAT8, OR8U8, BDNF, IL18RAP, CD200, C16orf82, TFDP3, NUMBL, LRP1B, CNTN3, PLAAT1, SST, SLC25A22, BASP1, TSNARE1, DICER1, OLFM1, TMPRSS7, FAM131A, SLIT1, C5orf58, DUOX2, PSG11, VN1R1, NEK5, PSORS1C1, WASL, ADGRF4, HTR3B, CD24, TMEM200A, FCRL2, ZRANB1, WNT5B, TP53AIP1, ARK2C, CSAG1, KLK5, TMEM158, PRSS56, TP53I11, TGFB3, HSPD1, TAMALIN, OR4D5, GARIN5A, PAGE2B, SETD9, KIF12, RBP4, KRTAP4-6, ATF7IP2, TMEM140, SERPINB13, CX3CL1, SPAST, RABEPK, KLF10, TCERG1L, MAEL, CAMK1G, STUM, BMP10, COL25A1, LONRF2, CYP26B1, SPHKAP, CREB3L4, TMEM132A, DUSP6, HOXA6, SSH2, EIF3C, MTMR9, MTCH1, APLP1, VAX2, DRD2, CALB2, CIRBP, NKAIN2, OSTN, CCDC87, MTURN, GDA, SAYSD1, OR6C74, FAM111B, GRPR, FAM117A, P2RY10, PRR29, OR5F1, BMP8B, BID, KLK10, CAMKV, ACTL7B, CCDC112, FBLN2, ANKRD36, CXCR2, LDLR, KRTAP13-4, GRIK1, GSTA5, XYLT1, MBL2, BCAN, INAVA, ITFG1, SERPINB7, SOX3, SPATA31C2, PZP, PDHX, NECTIN1, MAST3, SIAH3, LINGO3, TMEM59L, OR8H3, OR51D1, TUBA1B, HMGCS1, NR4A2, PRKACG, TULP1, NXPH1, DNAH2, CDC25A, SMN1, LRRN4CL, TMEM240, RTP4, ZBTB8B, NRIP2, OR7G2, OAS1, AMOTL1, OR8H1, THNSL1, FAM227B, RGS14, ETV4, OR10A5, NECAB1, FRRS1L, LDAF1, CACNA1E, SIGLEC1, TSPAN7, SLCO4C1, KCTD13, ZNF711, NHSL2, S100A5, RASL10A, CFAP47, COCH, COX11, ALDOC, SLC23A1, STX1A, CHAT, PPP1R15A, F7, KCNE4, SCN3B, GJB3, P3H2, CHRM5, OR10G3, DMC1, ARHGEF7, OPALIN, LTO1, CNTN1, SCN4A, MRGPRX4, FAT2, REG3A, KRABD2, XRCC2, CEACAM1, P2RY4, MYRFL, VIP, RNF41, F12, LAMC2, PDE6G, IGSF22, SPIB, SPINT3
Column: 40001_2025_3747_MOESM5_ESM.xlsx-GSE138260_diff-logFC

Genes (10): SNCA, CDK5, TUSC3, MEF2C, SLIT3, RAB3A, CNR1, PPP2R1A, SPHKAP, RNF41
Column: 40001_2025_3747_MOESM5_ESM.xlsx-hub_gene-x

Paper: PMC12892548
